Paper: PMC3823227
Gene lists read by software from the paper's tables and supplementary files (Rummagene). Names were converted to human gene symbols, whatever the organism studied; row order is not kept.

Column: jcmm0016-1593-SD1.xls-Table_1_suppl_material-Unnamed_2
Genes (242): ACSS2, ALDOC, ALOX5AP, AP1S3, AREG, ARRB1, ASF1A, ATAD2, BARD1, BCAM, BIRC3, BIRC5, BMP5, BMP6, BST2, C4orf46, CCDC107, CCDC18, CCL20, CCL5, CCNE2, CD24, CD248, CDC25A, CDK15, CDK2, CENPH, CENPL, CENPM, CENPP, CENPQ, CEP135, CEP15, CEP152, CFH, CHAF1A, CKS1B, CKS2, CLEC1A, CLEC9A, CLIC3, CMSS1, CNTNAP3, CRELD1, CRYL1, CSE1L, CTSD, CTSO, CXCL1, CXCL2, CXCL8, DBF4, DCLRE1A, DHFR, DKK1, DSN1, DTYMK, EBNA1BP2, ELOVL6, EXOSC8, EXPH5, FABP5, FANCM, FARSB, FEN1, FIBCD1, FIGNL1, FSIP2, GABRE, GADD45A, GALNT12, GEM, GEN1, GIMAP7, GINS2, GINS3, GMNN, GPN3, GPR155, H1-0, H2AC13, H2AC14, H2AC21, H2AX, H2AZ1, H2BC11, H2BC12, H2BC14, H2BC15, H2BC18, H4C9, HAUS6, HAUS7, HBEGF, HCN2, HDAC9, HHIPL2, HK2, HKDC1, HMCN1, HROB, IFI44L, IFRD2, IL12A, IL32, ITGA10, ITGB3BP, KCNQ5, KIF18B, KLHL4, KLRF1, KMT5A, LEMD1, LGALS9, LGALS9B, LGALS9C, LIN9, LRP1, LRRC17, LSM3, LYAR, MAP2, MASTL, MCM2, MCM5, MGME1, MMS22L, MRPL1, MRTO4, MXD1, NAALADL2, NAV2, NAV3, NCEH1, NDC1, NFKBIZ, NME1, NOP16, NOTCH3, NUP35, ODC1, OLFM2, OLFML2B, PADI3, PAK1IP1, PCDH18, PCDHB10, PCDHB14, PCDHB16, PCDHB8, PCDHB9, PCNA, PCOLCE, PDE3A, PDSS1, PGF, PIGA, PIGW, PIK3IP1, PIMREG, PINX1, PLCD4, PLK2, PLXNC1, POLA1, POLE, PPIF, PPIH, PPL, PPP1R15A, PRIM2, PRR11, RAB3D, RAD18, RAD51C, RAD54L, RANBP1, RANGAP1, RBBP8, RBL1, RBM43, RFC5, RFPL4A, RFWD3, RGS9, RHEBL1, RNF144B, RPA2, RUVBL2, S100A3, SCD, SCML2, SELENOP, SEMA4G, SERPINA5, SERPING1, SFXN2, SLC16A4, SLC16A6, SLC17A7, SLC25A19, SLC2A12, SLC38A1, SLF1, SLITRK6, SMC2, SNED1, SORL1, SPRY1, ST6GALNAC2, STC2, STON1-GTF2A1L, STYK1, TAF1A, TCP11L2, TEX30, TFRC, TGFA, THAP10, TIMELESS, TM7SF2, TMC4, TMEM37, TNFRSF9, TNNI3K, TRAIP, TRIB2, TRIM36, TRO, TRPM8, TTF2, UAP1, UBE2S, UCHL3, UPP1, VEPH1, VWA5A, ZNF467, ZNF551, ZNF695, ZNF778, ZNF850
